Source: Rummagene, which extracts columns of genes from supplementary tables. Genes are given as human symbols even where the study used another organism, and not in the table's order.

Genes (38): ATP5PO ATP2A1 ATAD5 ABCA9 ABCD3 ABCC9 ATP5MF-PTCD1 ABCG8 ATP2A2 ABCD2 ATP5F1B ATP5MF ATP1A3 ATAD3A ATP5PB ABCA7 MT-ATP8 ATP6AP2 ATP6AP1 ATP8B4 ABCA12 ATP6V1H ABCE1 ATAD3B ATP5F1A ATP1A2 ABCD1 ATP6V1A ATP2B3 ATP1B3 ATAD1 ATP5F1C ATP2B1 ABCF3 ATP1A1 ABCF2 DMAC2 ATP2C1
Column: mmc1.xls-Table_1-Unnamed_2
Caption: Table S1

Paper: PMC7949080
